Paper: PMC9822106 (part 32 of 178)
Source: Rummagene, which extracts columns of genes from supplementary tables. Genes are given as human symbols even where the study used another organism, and not in the table's order.

Column: pcbi.1010761.s009.xlsx-Endo_GEMs-V3479
Genes (25): BNIP3L, PLPPR2, SERPINH1, PKIG, PIK3C3, NIPBL, PIGN, CPEB3, DMGDH, SMC1A, ZBED5, CEPT1, BTN2A1, LRRC37B, THBS1, BCAT1, BRAF, NREP, HDAC10, PFKFB4, C2CD5, ACVRL1, CCND1, ZMYM3, LBH

Column: pcbi.1010761.s009.xlsx-Endo_GEMs-V3480
Genes (24): WDTC1, ABI3, ATP13A2, SNAI1, DGCR8, STX11, CAPRIN2, ARMH3, ARHGEF7, ORC4, TAF1C, FEM1C, XPNPEP3, ZNF721, TAF13, NEDD1, LYAR, JMJD6, SYNPO, CCDC91, ZNF841, FAABTP, DAAM1, AHI1

Column: pcbi.1010761.s009.xlsx-Endo_GEMs-V3481
Genes (28): CDKN2D, GPD1L, ASAP1, POLR2J2, ZNF236, CSF2RA, CH25H, CCR5, RFX5, VPS11, ABHD13, NSUN6, NUP160, PBX2, ATF1, SGMS2, NEU1, EMSY, ZNF77, LRIF1, DNMT3A, C5orf63, KLK1, FEZ1, MBD3, ALOX5, KLHL9, UGCG

Column: pcbi.1010761.s009.xlsx-Endo_GEMs-V3482
Genes (26): ZNF583, VIPR1, ACOX1, LAMA3, MGP, CPD, ZNF280B, KMT5C, GOLPH3, HOOK3, TAF1, ZNF382, CDK11A, RNASEK, ARHGEF37, APLNR, KBTBD8, RIPK3, ITGA6, IPO8, ZNF26, NFKB1, PPM1D, GAN, FCHSD1, SPRTN

Column: pcbi.1010761.s009.xlsx-Endo_GEMs-V3483
Genes (25): MMP19, SLC38A7, MME, VCAM1, TBC1D19, SNX14, NSF, SLC16A3, FILIP1L, ANKRD36, BRAF, PLAU, ASB1, MMP13, THADA, CTSO, C6orf136, JADE2, LRIG1, MRPL10, SLC51A, DHX34, ORAI2, GDPGP1, GLIPR2

Column: pcbi.1010761.s009.xlsx-Endo_GEMs-V3484
Genes (21): RAB24, ELMOD3, VPS26B, EGR1, ZNF142, CCNY, INSR, MED14, BEX2, TRMT13, UFL1, ATE1, DDX60, IDNK, CHKB, BOD1L1, MKLN1, TRAPPC5, USP33, NFKB1, CDADC1

Column: pcbi.1010761.s009.xlsx-Endo_GEMs-V3485
Genes (24): APOL1, SLC38A9, CAMK2D, NELL2, NR2F1, CDKN1C, ZKSCAN1, ZNF84, ZFX, CNOT9, RUFY2, CYP27A1, CCDC144A, EGLN1, CRADD, S100P, SETD6, EME2, ZNF573, REXO1, MCM7, SCN9A, MGRN1, S100B

Column: pcbi.1010761.s009.xlsx-Endo_GEMs-V3486
Genes (27): MTREX, ZNF644, DOP1B, FAM8A1, HELQ, CSAD, AHCYL2, TMEM88, TMEM60, ZBTB20, ZNF529, GSR, PRKCE, AGL, ALDH5A1, TREM1, ZNF407, GMEB2, ESAM, RPRD1A, GSTM3, PPOX, RCSD1, PDS5B, MPRIP, TNIK, PDGFD

Column: pcbi.1010761.s009.xlsx-Endo_GEMs-V3487
Genes (27): ASRGL1, TYMS, ATF3, ATE1, ACLY, PLXND1, DENND11, RSAD1, NRP1, TRIM52, ZNF25, POLD4, TIFA, DNAJC27, TPK1, ARFGEF1, BACE2, TAB2, HDAC9, FBRS, SBF2, ETV7, S100A13, SELENOP, AGO1, TARBP1, RIT1

Column: pcbi.1010761.s009.xlsx-Endo_GEMs-V3488
Genes (25): PRXL2A, ADM, MED17, MDM2, EIF4E3, MCTP1, MTMR3, VMAC, GSK3B, PYGL, ZMAT3, REL, G2E3, BAMBI, PMEPA1, KIFC2, ZNF841, GRN, PHC1, SCAF4, TNNT1, ELMOD3, FRAT2, PLPP5, TLE3

Column: pcbi.1010761.s009.xlsx-Endo_GEMs-V3489
Genes (28): ABHD5, NUDT17, RPS6KB1, ZSCAN9, ZNF671, ARL17A, BAHD1, KLHL24, ZBED6, EBLN2, HSDL1, NPEPPS, TMEM65, LAMB2, TTYH3, PPP1R12B, BRCC3, DIPK2B, MICU2, TNFSF15, ZNF526, ACSL4, ZNF778, NR5A2, CCDC97, RNF6, ZDHHC1, AGL

Column: pcbi.1010761.s009.xlsx-Endo_GEMs-V3490
Genes (28): SMPD1, TAF3, MT2A, GOLPH3, RFWD3, HEMK1, DCTN4, FCGR2A, KIAA1958, TRIM25, ALOX5AP, RUNDC1, GNG11, LST1, C1GALT1, TNFRSF12A, RASA3, ZNF318, IRGQ, JAZF1, SNIP1, KPNA6, ARK2N, RASGRP3, KLHL36, RAB33B, URGCP, GCLC

Column: pcbi.1010761.s009.xlsx-Endo_GEMs-V3491
Genes (26): NPEPPS, C1S, URGCP, ATXN7L2, DCP2, TCEAL9, ADGRE2, ZNF254, SH2B3, ZNF814, EIF3C, MMP3, HNRNPUL2, JMY, PIP4P2, TNIK, HVCN1, FAR2, FAM228B, POLG, MICA, NOCT, ZSWIM4, ALS2, UBR5, RAB30

Column: pcbi.1010761.s009.xlsx-Endo_GEMs-V3492
Genes (23): AP3M1, ARHGAP18, ZNF577, WASHC1, ZNG1E, APOBEC3F, KCNN4, ZNF8, AP4S1, ABCC10, RHPN1, LAMA4, SOX4, PNPLA2, ZNF830, FAM110A, S100PBP, F8A1, IFITM3, TTC7A, GRAP, HELQ, WDTC1

Column: pcbi.1010761.s009.xlsx-Endo_GEMs-V3493
Genes (24): E2F5, TMOD2, ITCH, ETV6, NCOA6, LYVE1, ATAD2B, SFT2D2, ZNF44, MAN2B2, NR2F1, MYH11, SUGP2, SENP5, ASXL1, TYW1B, TXNDC11, ARL5B, IL6ST, STRN3, LEF1, PDGFA, RBM22, NAB1

Column: pcbi.1010761.s009.xlsx-Endo_GEMs-V3494
Genes (25): PLXNA3, FOSB, TTL, KLHDC10, PRDM1, CCDC28A, CACNA1A, ID1, SNCA, ABCA5, TLK1, DNAAF9, OPA1, PCED1B, COP1, TRIP12, ZNF549, ZNF33A, CNNM2, WHRN, ZNF117, FSTL1, PLVAP, MFGE8, SPMIP4

Column: pcbi.1010761.s009.xlsx-Endo_GEMs-V3495
Genes (28): LCAT, D2HGDH, ZNF517, IL3RA, PCNA, RUNX3, SCN3B, SEMA6A, MAP3K1, OPA1, KIF2A, SFI1, CRIP2, PDLIM5, F2R, USP9X, ACVRL1, TMX3, ZFP62, CUX1, CNNM3, BLK, ARID2, HSPA1L, MAN2B2, IL6, CC2D1A, CREM

Column: pcbi.1010761.s009.xlsx-Endo_GEMs-V3496
Genes (24): ZNF692, ATP6V1B2, CTSB, VCAN, TGFBR1, ALDH1A3, MMAA, WHRN, DENND2C, MUC4, TSPAN7, UAP1, CDS2, DLG4, SEMA3B, EID3, MTMR12, ZBTB49, ZNF320, ID2, HDIP1, PCNX1, CXCL14, MMP3

Column: pcbi.1010761.s009.xlsx-Endo_GEMs-V3497
Genes (26): FBXO34, TSGA10, TRIB1, ZNF430, SLC6A6, NKG7, ENHO, KBTBD11, KLHDC10, FEZ1, BMAL1, VWA1, PLAGL1, ZNF91, RNASE1, VMAC, ZBTB33, CD302, HDAC10, NAIP, NR2C1, ASB8, LTB, KANSL1L, PI4KB, MSRB1

Column: pcbi.1010761.s009.xlsx-Endo_GEMs-V3498
Genes (29): AHR, STAT5A, ACOT7, HSPA6, BCO2, PTGES, KANSL2, FMNL3, ZNF263, ASTE1, IER2, NIBAN2, NCOA1, SLC2A1, RIGI, ABRAXAS1, ZNF287, CDKN3, H2AC8, SULT1A3, FAM117A, TFRC, RB1, PDS5B, TOP2B, PIGB, TLE1, ABCA1, ITCH

Column: pcbi.1010761.s009.xlsx-Endo_GEMs-V3499
Genes (22): H3-5, ITGA4, GNGT2, FOSL2, PRKD3, ALS2, WWP2, ACSS2, PEX26, CNEP1R1, EXOC6, RBM48, TNFAIP6, TTLL4, MTA2, WAPL, HERC6, FILIP1, C2, ARMH3, PDZD8, HAUS2

Column: pcbi.1010761.s009.xlsx-Endo_GEMs-V3500
Genes (24): TUBB, SEPSECS, RDH13, MAGEE1, MATN2, SPTY2D1, GPS2, BBS2, ANXA1, GIGYF1, RLN2, ENG, PKN2, KLF4, KRT18, TNRC18, RPS6KC1, POFUT4, ZNF182, CDK1, CEACAM1, DAB2, AGK, UBASH3B

Column: pcbi.1010761.s009.xlsx-Endo_GEMs-V3501
Genes (26): USE1, ITGAE, SVIL, CDA, ASNS, VPS54, KLHL2, LMOD3, CYP1B1, CHM, SLC35A3, GJA1, ANKRD44, PRMT9, KLC1, TBCCD1, NVL, PDE9A, SCLT1, S100A16, UHRF2, ST8SIA1, MRI1, REC8, ARHGEF15, S1PR2

Column: pcbi.1010761.s009.xlsx-Endo_GEMs-V3502
Genes (27): EXOC4, MIDN, ACAT1, USP22, DDI2, UBLCP1, KDM5D, PIK3C2A, MMGT1, MTF1, CHRNB1, SP3, ATP11A, CALML5, RAMP3, PRR5, APOL2, PEX6, SNAI2, ARL17B, PRMT7, KCTD12, SIN3A, COA6, ARPIN, NEK5, MCM5

Column: pcbi.1010761.s009.xlsx-Endo_GEMs-V3503
Genes (27): POLG2, UBXN2A, CEP250, BGN, EPAS1, UBLCP1, WDR89, HSPG2, H2AX, SPHK1, MTERF1, SNTB2, SLC25A24, IFRD1, MUC1, PLEKHG3, ENO3, ZBTB21, CCP110, TLK1, GLE1, KIAA2013, SDR39U1, THAP2, RNASEK, APOM, KLF4

Column: pcbi.1010761.s009.xlsx-Endo_GEMs-V3504
Genes (28): JADE2, GBA2, GSR, SLC9A8, ZNF414, SHTN1, PRSS8, SELENOO, CATSPERG, UAP1, FOXJ3, TRIB1, ZNF785, GIGYF1, CA11, DCLRE1C, PTAFR, SUCO, ORAI2, ERAP1, RNF135, POLK, PGM2L1, IL36G, UBE2C, ZNF273, MSRB1, WDR83

Column: pcbi.1010761.s009.xlsx-Endo_GEMs-V3505
Genes (23): MLXIP, LCAT, MKNK2, RIC8B, ABHD13, AKAP8L, SERPINH1, PTPRG, MBD2, MID1IP1, DDX51, ABHD14A, BCL2, PRKAG2, MRNIP, RIGI, MMGT1, NCOA2, BRPF3, SPIN4, NR2C2, HES1, MXI1

Column: pcbi.1010761.s009.xlsx-Endo_GEMs-V3506
Genes (25): LTC4S, CDK13, TSPYL2, COLEC12, OGT, TAF1, OLFML2A, BICRAL, TBC1D5, SRF, ZNF687, PCYT1A, ATAD2B, MCM3AP, SOX2, TCTN3, CUL4A, GATAD2A, ZNF263, RDH11, IL12RB1, KLHL24, ARL11, TRMT13, KIF22

Column: pcbi.1010761.s009.xlsx-Endo_GEMs-V3507
Genes (26): FHIP2B, CSNK1G3, SIGLEC10, VCL, INSIG1, THADA, DUOX1, TMEM62, NATD1, RBBP5, CKAP2, MTMR6, MDM2, CDA, EID2B, TYW5, ZNF12, CA2, ZNF468, ZNF680, CABIN1, MT1F, KIFC2, ZNF821, NUP50, SBNO2

Column: pcbi.1010761.s009.xlsx-Endo_GEMs-V3508
Genes (26): RCSD1, MACIR, RFX5, CENPC, UPP1, CBL, TMCC3, RBM10, DEFB1, NFIB, SGSH, ZBTB41, GGT5, FGD4, MAML2, RALGAPB, ZNF549, POLM, LMCD1, HELZ, WNT5A, CLCN5, SUSD6, VIRMA, ZNF736, TMEM106B

Column: pcbi.1010761.s009.xlsx-Endo_GEMs-V3509
Genes (25): GPALPP1, POU2F1, TUT1, SLC35A1, TNFAIP3, SPHK1, LRBA, CXCL14, NPLOC4, RSAD1, TBC1D5, L3MBTL4, GTPBP1, TPD52, CWC25, HUS1B, DIABLO, DENND5A, SIRPA, PLBD1, DGKH, TOM1, RPGR, METAP1D, CKAP4

Column: pcbi.1010761.s009.xlsx-Endo_GEMs-V3510
Genes (22): SEC24B, TMEM260, RBM26, OTULINL, RAB4B, PTGIR, CLK4, ACVRL1, ENO2, GGA2, KPNA5, RAB33A, HAUS3, CLMN, GNG2, RAB2B, PHACTR4, THAP1, NGDN, VCPKMT, DGLUCY, AP4S1

Column: pcbi.1010761.s009.xlsx-Endo_GEMs-V3511
Genes (29): NKG7, ERCC6, DPT, DCTN4, MED17, ATG13, AKT3, NEDD9, ZNF18, AHI1, FUT4, RNF125, NOL9, NQO1, FOXP4, TFF3, CUL2, RAB2B, XBP1, MDM2, NPPC, IVNS1ABP, ARMC8, CTBP2, ENTPD1, FBXO33, DAB2, ATP11B, AKAP7

Column: pcbi.1010761.s009.xlsx-Endo_GEMs-V3512
Genes (23): SIRPA, MYO5A, CDH5, RNF135, DMXL1, ZSCAN16, RASA1, FAM8A1, SERTAD3, PAQR8, SEC24A, CYB5D2, SQLE, PCDH12, FSTL1, RBM34, TRMT1, PPP2R5A, STK36, GALNT2, ST3GAL1, UBE4A, NNT

Column: pcbi.1010761.s009.xlsx-Endo_GEMs-V3513
Genes (24): CERT1, IL6ST, DYNLT2, FBXO11, TNRC6A, ZNF678, ACTN1, DOP1B, RCHY1, SRGAP2B, TRAPPC8, CCDC57, MLXIP, POMC, TFEB, PI16, ANKRD36, CCL19, SOD2, CARD11, AGK, TUBGCP2, TSHZ1, AGO2

Column: pcbi.1010761.s009.xlsx-Endo_GEMs-V3514
Genes (26): TCTA, SHC1, IGFLR1, SOAT1, TANGO2, RAB29, GPR162, BEX2, SLC38A9, NPLOC4, NUDT16, SYT5, FCGR2A, GMFB, RABL2A, BICC1, FEZ1, UNC13D, ZBTB24, CUL4A, CTHRC1, H2BC15, SELENON, R3HDM2, ATXN3, GIMAP7

Column: pcbi.1010761.s009.xlsx-Endo_GEMs-V3515
Genes (23): RASA2, SDC2, ZNF641, ZBTB22, LDLRAD4, QTGAL, HK2, RETREG3, MAP4K2, DOP1B, MAOB, CES2, ZBTB25, AARSD1, AGO1, GGT5, ZNF430, URI1, ZFAND4, PURA, LIMA1, DOT1L, PIDD1

Column: pcbi.1010761.s009.xlsx-Endo_GEMs-V3516
Genes (29): NOD2, IRF2BPL, AKTIP, EFHC1, LPCAT1, PRR5L, EDNRB, CKB, ICOS, TAB2, CRABP2, CDK11B, COL4A1, PODXL, XKR8, ZBTB11, DLG4, R3HDM1, GPR155, QPCT, UBA7, ARHGEF11, RNF6, MLH3, NAPB, LTA4H, ODAD3, CMKLR1, ZNF800

Column: pcbi.1010761.s009.xlsx-Endo_GEMs-V3517
Genes (27): CMTR2, STYX, MYO7A, TSC22D1, TRPM2, HEG1, ZNF224, LGALS8, HCK, BDP1, RAPGEF3, GASK1B, FBXL17, RAP1GAP2, MAP3K10, CCDC30, ZNF280C, CD79A, EDN1, TMEM91, UBXN2A, C1QTNF3, RAB8B, PRCP, PDPN, PLXNB2, CPEB2

Column: pcbi.1010761.s009.xlsx-Endo_GEMs-V3518
Genes (24): KRT14, LRRC37B, STX17, MFSD8, SWT1, NT5C3A, SLC2A4RG, LYPLAL1, DISC1, AP1G2, SGPP1, TCOF1, CDK13, ENPP2, CCNL2, GPBAR1, ZNF217, BCL2L1, FBRSL1, BTN3A3, TRAPPC10, MAML2, LAMA4, THAP7

Column: pcbi.1010761.s009.xlsx-Endo_GEMs-V3519
Genes (28): ZBTB34, GZF1, F5, CPNE8, HPSE, SPIN2B, ACAT1, PGAP3, TFPI, NFIB, TMOD2, FN1, ZNF33A, AQR, VPS8, CNOT11, GASK1B, ZDHHC21, C3orf62, MEGF9, CDA, NUP58, SYNE2, FAM13B, ZNF211, ERMAP, ADIRF, ADAM15

Column: pcbi.1010761.s009.xlsx-Endo_GEMs-V3520
Genes (26): ITPR1, SLC35E3, RNF138, WDR48, SNN, RC3H1, TTC13, DUSP23, HIPK3, NATD1, ADNP, ESCO1, CHIC1, ST3GAL5, SLC25A44, PCED1B, MTHFR, HYPK, CENPT, ZSWIM1, SMCR8, ZNF770, ABCC1, PSTPIP2, CD302, RANBP9

Column: pcbi.1010761.s009.xlsx-Endo_GEMs-V3521
Genes (29): UPP1, ERP27, HUS1, QRSL1, ZNF180, ITGA9, THBD, GDAP2, SLC27A2, PXN, RBM27, MCM9, LYST, TSPAN5, ACCS, SUSD1, SLC2A13, ZNF507, COP1, PSCA, RABL2B, ARID3A, CRYZL1, STXBP5, TBP, CCL21, TMEM62, MFSD11, CCDC136

Column: pcbi.1010761.s009.xlsx-Endo_GEMs-V3522
Genes (26): LIMD1, ABCG1, SMPD1, DDHD1, RIMKLB, OCEL1, ACOX1, LRRC28, GRIPAP1, KANK3, GNG2, MGRN1, RLN2, SOAT1, MTMR3, OPRL1, CA11, DIS3, ASCC3, STYX, KCTD12, ZNF263, PNPT1, MAPRE2, APAF1, IDE

Column: pcbi.1010761.s009.xlsx-Endo_GEMs-V3523
Genes (27): SCAF8, SBNO1, MEX3C, PCOLCE, AP4B1, RSAD1, RNF144B, RECQL, BTN2A1, JMJD6, QRSL1, TMEM120A, GRN, ZBED5, FKBP4, LYPD3, CYP27A1, TLR4, GATA2, ACTB, UBR3, AVL9, GLMN, EPHA4, MYO1F, NEK9, TAS2R14

Column: pcbi.1010761.s009.xlsx-Endo_GEMs-V3524
Genes (24): ADGRG3, SC5D, RNF157, ZNF277, PRKAA1, GTF2IRD2, SLC16A3, CAVIN2, AP4E1, EXOC3, EVI5L, PHF21A, CDC20, CORO1C, C2orf68, HS3ST1, EXOC4, UBR1, IPMK, CLK2, AMMECR1, SNN, DAPK1, RGP1

Column: pcbi.1010761.s009.xlsx-Endo_GEMs-V3525
Genes (27): ZRANB1, RBBP5, ZFC3H1, CFAP410, PRMT9, CXCR3, CPPED1, VPS13D, EFNA5, ZSCAN9, SCAMP4, KPNA2, DEFB1, BPIFB1, MAP3K10, CD34, FAM13B, LETMD1, PEX6, CXCL10, ING5, TGFA, RAB20, ZNF680, GADD45B, ABHD2, GALNT10

Column: pcbi.1010761.s009.xlsx-Endo_GEMs-V3526
Genes (27): PI4KB, DIP2B, GKAP1, MDK, CHUK, RHPN1, EDEM3, KLF12, HCFC2, FBLN7, LOXL2, APOLD1, HFE, NTHL1, CISH, EP400, THBD, FXYD2, AGK, MAGEH1, JDP2, CNOT6, CNPPD1, MEOX1, SWSAP1, NUFIP2, ADIRF

Column: pcbi.1010761.s009.xlsx-Endo_GEMs-V3527
Genes (25): MRTFB, CRTC3, BTN2A1, ZNF440, CD40, KRABD5, SMIM14, SESN3, H2AX, SCN3B, ETNK1, TMEM204, ZNF426, SFRP4, ACSS2, SCO2, ZNF577, LEF1, NUMA1, SEMA7A, TIPE1, KPNA5, SPARCL1, RNF103, MIGA1

Column: pcbi.1010761.s009.xlsx-Endo_GEMs-V3528
Genes (26): LILRB4, POLRMT, COL18A1, ANO6, RBBP5, USP32, CD248, CCDC82, DUSP5, ABHD17A, ACBD4, WDR26, OTUD5, KIF13A, IFIT5, TOM1, CLDND2, ZNF10, LRBA, NMT2, PRRC2B, XPA, SGIP1, CDK12, ZNF766, ZNF263

Column: pcbi.1010761.s009.xlsx-Endo_GEMs-V3529
Genes (27): INSR, BTN3A1, SCLT1, HSP90AA1, H4C5, LEPR, ZNF182, CLEC4E, LY96, CERK, TAF4, PIK3C2A, SORD, SERTAD3, JCHAIN, KDM6A, MTMR6, RAD51D, PCMTD2, PRR14, ERGIC1, TMEM192, DUSP28, MXI1, KIF3A, RASGRP3, ZNF600

Column: pcbi.1010761.s009.xlsx-Endo_GEMs-V3530
Genes (26): THUMPD1, KCTD18, SMIM43, CGAS, MAP1LC3B2, ZNF707, PDGFA, SDC2, HPS3, TRIM52, SETD5, PAEP, SETD1B, TMEM245, PHKG2, YBEY, MYO6, USP35, B3GALT4, NR5A2, ZNF736, ASNS, FGFBP3, RAB8B, FCRL5, CA13

Column: pcbi.1010761.s009.xlsx-Endo_GEMs-V3531
Genes (26): AEBP1, AGMAT, MAP4K2, PIGB, GSTP1, ANTXR2, ARID4A, ACTR3B, EDNRB, ZNF48, CDK10, RARA, ZNF587, MIA3, MMD, TRIM73, CD55, SLC11A1, PSCA, DHX30, MCM3AP, GAB2, TOB1, TMEM176A, PPM1F, CTLA4

Column: pcbi.1010761.s009.xlsx-Endo_GEMs-V3532
Genes (29): PGBD4, ZNF33A, UBOX5, LTB4R, PRRT3, FBXO32, DNAJB1, RAD9A, MDM4, U2AF1L4, SPHK2, CDC42EP4, BIRC3, MFAP4, SHROOM4, SEMA4F, NEMP2, ECE1, INSL3, SCPEP1, DDX60, HERC3, SULT2B1, XPC, CKAP4, VCPKMT, ZNF799, FILIP1, SPATA6

Column: pcbi.1010761.s009.xlsx-Endo_GEMs-V3533
Genes (27): ADAMTS6, KPNA2, TNRC6C, TRERF1, ING5, SEC16A, TEP1, SLC25A35, MAFK, SPG11, ARMC5, COL8A1, R3HCC1L, MKNK2, NEIL2, NAP1L5, PAXIP1, S100PBP, SERTAD2, SLC39A8, METTL17, ZC3H18, EXOC8, SLC31A2, WRN, MTERF2, AP1S3

Column: pcbi.1010761.s009.xlsx-Endo_GEMs-V3534
Genes (26): PIK3C3, ZFP30, EXOC2, GPX1, LRRC8C, UBR2, ARHGEF11, RBM12, ZBED6, EID3, SYMPK, SSX2IP, APMAP, IRAK2, UNKL, DNAJC27, EFNA1, PITPNC1, DDX39B, GPR162, HBB, CLCN5, PABPC1L, CRYZL1, SRGAP2, NCOA3

Column: pcbi.1010761.s009.xlsx-Endo_GEMs-V3535
Genes (29): PRR5, ZNF790, ZNF467, P2RX7, ZCCHC2, BOLA2B, IRF7, TNNT1, PTPN9, LTC4S, TMEM45A, LMTK2, TENT4B, TGM2, DES, MAST4, GDAP2, PASK, FAM91A1, S1PR2, RNF6, APOL1, SYCE1L, VPS39, SFT2D2, ZNF566, NINL, SORD, TYW5

Column: pcbi.1010761.s009.xlsx-Endo_GEMs-V3536
Genes (25): UBXN2A, GCLM, AP5M1, NEO1, SATB1, F2RL3, EXOC2, SLC30A1, TRPS1, SSH1, ZSCAN9, RAB11FIP1, RNF38, DGLUCY, MEGF9, NLRX1, GLYR1, TMEM156, TTF1, EGLN3, ZNF48, NFAM1, ZMYND11, ANKRA2, HSPA1A

Column: pcbi.1010761.s009.xlsx-Endo_GEMs-V3537
Genes (21): EBF1, HLX, KANSL2, TMEM80, ZNF134, GNPAT, ZMYND8, MAU2, CFL2, HDAC7, ASXL1, TAF13, UBE2W, SPTBN1, MYO15B, SGIP1, USP11, ZFP91, ZNF274, ERO1A, NFAT5

Column: pcbi.1010761.s009.xlsx-Endo_GEMs-V3538
Genes (25): PAQR3, KLF8, FBXO48, MAP3K8, STRN4, R3HCC1L, RIN3, COL18A1, LRBA, BIRC3, RBM27, CDH5, BTG1, DNAAF1, CTSD, CYGB, KAT2B, MSL1, KIAA0825, DHX58, CCDC191, SPTLC2, SLFN12, SLC2A1, CDAN1

Column: pcbi.1010761.s009.xlsx-Endo_GEMs-V3539
Genes (25): EXOC8, PLIN2, ACOX1, RFX7, CYB561D1, COLGALT2, CASP10, FOXJ3, ABR, RPS27, RELN, LRRC58, MESP1, SLC15A4, OLFML3, FDXACB1, ETV6, PCNX4, RASSF2, MTO1, RFLNB, SCAMP4, AEBP1, SUSD6, ZNF628

Column: pcbi.1010761.s009.xlsx-Endo_GEMs-V3540
Genes (24): JAK2, KIAA0930, NAGA, PROSER1, UBAP1L, ARMC7, CKAP2, SFRP1, TUBGCP5, SERINC2, MAP3K3, NAAA, NPIPA1, ULK4, SMG6, BCL2A1, EHF, NHSL2, ADAT1, RUNDC1, DIPK2B, CRADD, C3AR1, MRTFB

Column: pcbi.1010761.s009.xlsx-Endo_GEMs-V3541
Genes (26): ZNF431, JMJD6, USP11, CSTA, CTBS, OTUD7A, FAR2, RINL, CXXC1, MBD6, MTREX, RASSF2, TMEM116, B3GNT5, ZNF701, VPS18, RAB5B, ZNF514, PWWP2A, MTMR1, AKAP7, ABHD15, WASHC2C, SRGAP3, ZSCAN5A, PRSS23

Column: pcbi.1010761.s009.xlsx-Endo_GEMs-V3542
Genes (26): SYNM, LHPP, TMEM88, CRLF3, SMARCA2, TAF6L, SECISBP2L, TRMT2B, HECA, ZFHX3, PFKFB3, EPAS1, FAM53C, VWA1, RPS6KA5, USP7, LYPD3, ACYP2, SYNE2, MLYCD, LIF, TSLIG3B, NSMAF, MAN2C1, ENPP2, NBN

Column: pcbi.1010761.s009.xlsx-Endo_GEMs-V3543
Genes (27): CCL18, TRAF6, GMPR, UBE3D, MED23, SVIL, ZNF274, CBFA2T2, KIF13A, ENGASE, S100A9, TMEM267, PCNA, NOL4L, RNF111, B4GALT5, PHACTR4, ALDH5A1, MMP7, NAB1, OPA1, RABEP2, SLC9A6, STAT6, CTSO, MAFB, DGCR8

Column: pcbi.1010761.s009.xlsx-Endo_GEMs-V3544
Genes (27): DMAC2L, CENATAC, EML2, CCDC91, RREB1, PLAGL2, NUP160, LAIR1, LAMC1, ZNF320, RGCC, CCNB1, NRIP1, GLE1, KRT19, THEM4, ZNF383, ORAI2, DSTYK, NHSL2, ZRANB1, RAB27B, ABCD4, CCR10, FRAT2, SLC2A4RG, CLMB

Column: pcbi.1010761.s009.xlsx-Endo_GEMs-V3545
Genes (25): SRBD1, FOXO4, ZNF799, DCAF1, CLN8, CDK13, PDE4A, TGFBR1, SOX17, L3MBTL4, ITFG1, CTSS, SPAG9, KIAA0586, UPP1, TBC1D31, KLHL26, SERAC1, H6PD, TNK2, NEK8, ZNF253, CHD1L, ZNF287, ABCC1

Column: pcbi.1010761.s009.xlsx-Endo_GEMs-V3546
Genes (25): BTAF1, VWA5A, CCDC71L, EPAS1, NUDT7, AGER, GRIPAP1, CCDC28A, LTN1, KIF1B, CLDN14, SUMO4, ZDHHC1, EDNRB, ZNF559, ITPRIP, SPRR1B, FAM78A, C1R, GALNT11, TOP3B, RPS6KA3, PHKG2, NPC2, DENND2D

Column: pcbi.1010761.s009.xlsx-Endo_GEMs-V3547
Genes (23): LTB, SNAI2, EIF3C, AARSD1, DYNLT2, MCTP2, ATXN7, JHY, ZNF665, RAB1B, PLEKHO2, RAB39B, ZNF101, SPARCL1, SAMD9L, HIF1AN, CNOT6, CDYL2, OLFM2, SOX4, LYVE1, TCEAL9, F3

Column: pcbi.1010761.s009.xlsx-Endo_GEMs-V3548
Genes (25): CCNY, NR2C1, NOTCH1, SERPINB8, VMAC, NFATC2IP, GPR155, TRIOBP, CCL4L2, POLG, PIK3CD, SNRNP48, SSBP3, ZNF567, BCL9L, APOM, SAMD9, CPNE2, CTTN, LAMB2, RPAP2, PLEKHG2, MAST3, ZNF561, C2CD5

Column: pcbi.1010761.s009.xlsx-Endo_GEMs-V3549
Genes (24): KLHL25, AEBP1, SLFN12, SLC25A53, MEST, CD93, CCL2, LPAR2, C5orf22, DCN, CNOT8, SUPT20H, BCL3, MCM7, SLF2, ASNS, KLF8, C1QB, STAU2, CDK5RAP1, OSTM1, RIN3, CUX1, ST8SIA4

Column: pcbi.1010761.s009.xlsx-Endo_GEMs-V3550
Genes (27): SPSB2, BAHD1, FOXO1, MAP2K7, TSPAN4, SENP7, AP1AR, RAB9A, GCC1, TRIB3, DCP1A, GLUL, KLHL9, IGFBP4, SIDT2, PALMD, KIAA1143, ETV3, ZYG11B, CERK, PURB, CYB5R5, SLC36A1, SIRAL2, TRPM7, MYEF2, WDR26

Column: pcbi.1010761.s009.xlsx-Endo_GEMs-V3551
Genes (25): LGALS3, TRPV2, EXOC2, AKT3, STRN4, TSLIG3C, MTERF1, TRIQK, TUBGCP6, GALT, NFKBIB, CYB561D2, RAF1, PRR5, ACP5, SCYL2, CH25H, DOCK5, KLHL6, APOL2, ZNF100, KLHL9, ZMYM6, COL9A3, CHI3L1

Column: pcbi.1010761.s009.xlsx-Endo_GEMs-V3552
Genes (26): AQP3, CALCOCO1, BDP1, SAP25, FYCO1, LARP4B, ERCC5, NBPF9, EXD3, SLF1, SMIM8, SMPDL3A, SOCS3, XIAP, SPP1, ADGRG1, KRT7, RNF4, IGF2R, MED14, BCAM, H4C16, ZNF740, GTPBP1, TCOF1, PLA2G7

Column: pcbi.1010761.s009.xlsx-Endo_GEMs-V3553
Genes (26): KIF21A, ZNF441, GALNT1, RBM27, CSTB, APC, KRT6B, SELENOM, CABLES2, CD79A, ZC3H12A, BLOC1S6, HOPX, AP5Z1, ZNF573, UBR4, NACA2, PLK2, ZSCAN9, KLF10, STX16, ATXN7L3B, ATF5, BRPF3, SP3, ZFYVE16

Column: pcbi.1010761.s009.xlsx-Endo_GEMs-V3554
Genes (27): ZNF143, CHRNA1, GM2A, ZNF891, XRCC4, NIPBL, CPSF2, ARHGAP11B, AP5B1, UBE2G2, CCL5, LARP4B, OAF, MFAP4, ZNF257, MED13, TRMT6, FAM228B, TAF1, EZH1, KCNK6, RSAD1, SF3B3, TTC12, CCPG1, S100A11, PLCL2

Column: pcbi.1010761.s009.xlsx-Endo_GEMs-V3555
Genes (27): COL7A1, KMT5C, SWAP70, EMILIN1, FBLN5, CHIT1, UBE4B, MAML1, CALHM6, CORO1C, DUOX1, GABARAPL1, VPS13C, SLC30A1, ATF5, LEMD3, NT5C3A, PRR7, ZNF688, FHIP2B, ZCCHC3, ZNF225, POGZ, STIM2, RNF103, CMTR2, PCOLCE2

Column: pcbi.1010761.s009.xlsx-Endo_GEMs-V3556
Genes (26): FBLN7, UNK, TRIM11, FASTKD5, ZNF134, MDM2, CLK4, SFR1, GRB10, HARBI1, CAPN15, RAPGEF1, MAP3K5, EXOC2, NCAM1, KIF3A, RIT1, MCM3, AGAP6, MGRN1, TRAPPC2, ASGR2, NCKAP5L, C1orf174, STEAP1, HLX

Column: pcbi.1010761.s009.xlsx-Endo_GEMs-V3557
Genes (26): PLEKHG2, PI16, RNFT1, PLEKHM1, CTCF, KIAA0825, POLR3E, FRMD3, CXCL16, FBLN2, NFKB1, C1orf54, AMDHD2, PFKFB3, GNLY, RASSF3, PRKAR2A, MEF2A, PHF3, STAC3, ZNF638, PEAR1, PMP22, CCNT1, CNN3, IRF2BPL

Column: pcbi.1010761.s009.xlsx-Endo_GEMs-V3558
Genes (27): SMAGP, BMAL1, HDAC4, TCTN3, ORMDL3, NDE1, PNPLA6, ZFP30, TPCN1, JMY, YTHDF3, CSKMT, AKAP12, HYCC2, SYS1, ZNF484, NEXN, MT1G, TRAF6, KMT5B, CXXC1, BRICD5, BCOR, NMT2, EML3, FOXP3, ZDHHC7

Column: pcbi.1010761.s009.xlsx-Endo_GEMs-V3559
Genes (26): ZSCAN26, MT2A, HACD4, SLC45A3, DENND1A, CCL2, DENND4B, RAB13, CAPN7, CRTC2, FHL3, LYSMD3, RPL23A, DBF4, WDR89, CCNY, ICAM1, GNPAT, DGCR6, MIDEAS, OLFML3, TMEM107, HECA, AGAP9, GALNT10, ITGA6

Column: pcbi.1010761.s009.xlsx-Endo_GEMs-V3560
Genes (26): TUBA1C, TARBP1, BRD10, S100A4, ZSCAN18, FRAT2, MFSD8, SUPV3L1, BICD1, ALDH1A1, SERPING1, FAM78A, TRIM73, ANKRD13A, MILR1, TBL1X, ASPSCR1, MTMR4, IRAK2, FIZ1, OSTM1, ITPKB, MED23, CEP126, NSF, CLMN

Column: pcbi.1010761.s009.xlsx-Endo_GEMs-V3561
Genes (26): TNFRSF25, ZNF282, MMP14, APOBEC3H, PITX1, NOL4L, NDE1, ZNF75A, NR5A2, OCLN, TMEM65, NEDD1, SYNM, LATS1, LAMB1, THAP6, PLXNA3, PSPC1, OPA1, EPS8L1, MEPCE, CCDC7, CDKN2D, RAP2C, TTC31, CRABP1

Column: pcbi.1010761.s009.xlsx-Endo_GEMs-V3562
Genes (27): IRAK2, KPNA5, ACSF3, POLR2A, CXCL6, PLCL2, PDGFB, ALOX5AP, SNRK, BCL6, CLCN6, SEC16A, TMEM255B, ZSCAN26, ZNF143, FAM117B, NEXN, HUS1, PI16, SAMD4B, LMNA, USP38, TRIB2, SYT11, HIGD1B, HERC3, SH2B2

Column: pcbi.1010761.s009.xlsx-Endo_GEMs-V3563
Genes (23): BBIP1, SMARCD3, WDSUB1, ERCC5, TFDP2, TRAF3, ANGPTL2, C6orf47, BACE2, PTPRB, AP1G2, POFUT4, SLCO4A1, RAB29, PNPLA8, TNFSF10, FKBP15, CDS2, ZNF431, B4GALT1, OTULINL, PURB, SSBP3

Column: pcbi.1010761.s009.xlsx-Endo_GEMs-V3564
Genes (27): KIF22, MLKL, GLCCI1, ARHGAP19, SLC39A10, RPRD1A, GTF2H2, ITGA1, ITGA10, TRANK1, INTS15, GK5, RAPGEF3, PROSER1, RBM45, TNFRSF10A, TRMT10C, OGT, ARMCX3, ZNF561, AGA, HDIP1, SC5D, H3-5, C12orf60, CLASP1, HEATR5B

Column: pcbi.1010761.s009.xlsx-Endo_GEMs-V3565
Genes (25): TSPAN4, FBXO38, CPNE5, ZBED4, CUL4A, ZNF345, SLC25A44, NAB1, MTM1, COL6A3, LILRB2, P2RY11, ZFP30, RAPGEF3, NLRC3, ARHGAP17, TUT7, GABRP, ZNF689, CENPC, TIPARP, JADE2, ANO6, NRDE2, GALNT1

Column: pcbi.1010761.s009.xlsx-Endo_GEMs-V3566
Genes (26): SCN9A, SNN, PBRM1, TMEM41B, MALT1, ATXN3, WFDC2, PSTPIP2, ZNF736, SERTAD3, DGKE, H2BC5, SMPDL3A, PALM, BBC3, SLC26A11, CSF2RB, TRPV2, TK1, HAL, MVD, SFXN5, POLR3E, SNRK, TNS2, TTLL3

Column: pcbi.1010761.s009.xlsx-Endo_GEMs-V3567
Genes (26): BIRC3, NHERF2, RBBP5, TSLIG3B, CC2D1A, CCDC88B, ZNF451, ARHGAP24, TMEM170A, TMEM131L, SLC9B1, S100PBP, TBC1D4, GRK5, CCN2, VWA1, APOBEC3G, ADAP1, PLAGL1, NPTN, NDE1, OASL, ZFP14, XPO6, TMED8, KDM4C

Column: pcbi.1010761.s009.xlsx-Endo_GEMs-V3568
Genes (26): PIK3R3, ATP5MGL, NFE2, MEGF9, FAM193A, PRMT2IP, PHTF2, RERE, SARDH, DCP1B, EPB42, RNF138, CLDN14, MALT1, RIC1, DMXL1, KIF13A, ZFAT, WARS1, ADRB2, INTS15, CLCN7, NEK9, SUPV3L1, SMARCC2, APOBEC3D

Column: pcbi.1010761.s009.xlsx-Endo_GEMs-V3569
Genes (25): PRXL2A, IRAG2, MESP1, RORA, PPM1M, CKAP2, GNS, ARRB1, BOD1L1, JOSD1, ETS2, ZSCAN25, SPAG9, HIF1AN, PRPS1, ZNF394, XKR8, BNIP3, FBF1, FLOT2, MAOB, STAT6, PSEN1, PSTPIP2, RUBCNL

Column: pcbi.1010761.s009.xlsx-Endo_GEMs-V3570
Genes (28): ZNF91, FAM199X, R3HDM1, GALNT6, NSUN5, SLF2, GLT1D1, ZFX, CLCN7, DNAJC16, SOCS2, KLF16, PCOLCE, FHOD1, CHST15, ADGRG1, RP9, TMEM144, IFI44, GPATCH2L, TBK1, SMIM8, SLC26A2, STXBP2, TLNRD1, CACNB1, CLCN5, ZNF345

Column: pcbi.1010761.s009.xlsx-Endo_GEMs-V3571
Genes (27): KIAA0586, WDR5B, LETM2, SDCBP2, SLC7A5, TRIM58, ARHGAP27, CPNE7, ANO6, LCORL, MARF1, MTFP1, PIK3C2B, ETNK1, MED29, LOXL1, RGS5, USP12, ANKHD1, UGCG, STN1, CWC25, GMEB2, PLEKHA1, ZNF626, MOB1B, PDS5B

Column: pcbi.1010761.s009.xlsx-Endo_GEMs-V3572
Genes (25): TRAPPC11, SYNJ2BP, SMAD3, BLTP2, KLF16, GAS6, ELN, EEIG2, MKLN1, MEX3C, NUP214, MICA, VPS13B, NID1, QSOX1, MSRB1, SLC25A40, ARHGEF26, GEMIN7, CFL2, SLX4, INPP5A, MGLL, SCYL3, RSAD1

Column: pcbi.1010761.s009.xlsx-Endo_GEMs-V3573
Genes (26): TTC21A, PATL1, KAT6B, ANKRD27, NFATC2IP, ARID1A, THAP2, PTBP2, EXTL3, CCDC180, PPP3CB, SLC38A9, DENND4B, CYB561D2, KRIT1, D2HGDH, PAQR3, RNASEL, ZNF701, ACP6, METTL4, PPP1R35, DUSP22, ASB1, SEMA6A, ARSB

Column: pcbi.1010761.s009.xlsx-Endo_GEMs-V3574
Genes (28): PIAS3, SLC12A6, ZNF431, XPO7, GALC, SHLD1, SGK1, EXOC3, LINS1, PLCB1, PRCD, SLC15A4, CEP85L, TENT5C, SVIL, WIPF2, PUM1, H1-0, ZFR, TRIB2, LAG3, PBXIP1, NADSYN1, TSC22D1, DIDO1, ZBTB48, MAFK, SYNC

Column: pcbi.1010761.s009.xlsx-Endo_GEMs-V3575
Genes (25): KANSL1L, CD59, RMND5A, TCF20, H2AC25, PDZD8, PSTPIP2, MINDY2, GATD3, UBA7, GRAP, SIRPA, RBL1, RAI14, ZNF516, S1PR1, TYW5, FHL3, AGK, ZNF865, HDAC4, YOD1, SETD2, BPIFB1, SAMD8

Column: pcbi.1010761.s009.xlsx-Endo_GEMs-V3576
Genes (27): RRN3, ZFP30, TAGLN, TCOF1, SVIL, DNASE1, PPP1R3D, IRGQ, ABLIM1, RFX7, CEP126, ZNF280B, TMOD2, DENND4B, PGBD2, SLFN13, ANKRD52, RELT, IGF2R, EFHC1, FHIT, TMEM181, PPP2R2B, SHROOM4, PDE9A, INKA2, GADD45A

Column: pcbi.1010761.s009.xlsx-Endo_GEMs-V3577
Genes (25): SENP5, ARID1A, RMND5A, CCDC174, CD300C, DZIP3, H1-2, TOM1, TOB2, WWP1, WASHC2C, SYNJ2BP, FBRS, AMN1, OTUD5, RNF41, PER1, TRAK2, CXCR6, RALGAPB, IP6K1, SWT1, HGSNAT, PRKAA1, HEXD

Column: pcbi.1010761.s009.xlsx-Endo_GEMs-V3578
Genes (26): NPEPL1, SLC2A11, FRMD3, BRAF, DICER1, NLRC5, TRMT10B, ZNF480, ARIH2, HEATR3, THBS2, CMTM8, ADAMTS10, ZNF316, ADIRF, TARBP1, SLC33A1, LDB2, DOCK9, MRPL38, PTPRE, ASRGL1, TMEM45A, CUL4B, ZNF778, SLC16A3

Column: pcbi.1010761.s009.xlsx-Endo_GEMs-V3579
Genes (24): PARP16, ZNF107, FBXO38, MED15, LAMA3, SNCA, ID3, NSUN3, BAHD1, C19orf38, HOPX, TSPYL4, MAD2L1, ACKR3, PEX39, TMEM87B, IFNG, CRTC2, VTI1A, ZNF273, ITGA1, PTPRB, KBTBD2, RANBP10

Column: pcbi.1010761.s009.xlsx-Endo_GEMs-V3580
Genes (28): ARPIN, SETD4, PSPC1, GNA15, ENG, SMARCC2, UBQLN2, GCNT2, SLC30A7, PIGN, BLTP3B, CPD, CNBD2, AXL, EMB, MIA2, TAF13, GNB4, B3GNT5, R3HDM1, ZBED4, TNFRSF18, STRBP, ZNF345, VPS52, NDRG1, GCA, EHBP1L1

Column: pcbi.1010761.s009.xlsx-Endo_GEMs-V3581
Genes (25): CRABP2, VEGFA, ZNF251, SSBP3, LRRC37A2, PIAS3, NREP, GPR35, PTP4A3, ZNF430, SPATA2L, TRRAP, GNPAT, STXBP5, FOXO1, PDGFA, DHX30, N4BP2, LGALS3, METTL22, CWF19L2, ADGRG1, TNFRSF18, COL4A2, CNNM2

Column: pcbi.1010761.s009.xlsx-Endo_GEMs-V3582
Genes (27): B3GNT2, SYNGAP1, FGD3, WWP1, ZNF100, GMEB1, CRABP2, LAIR1, MAP3K7CL, RCSD1, PPBP, ITGAE, SNX14, IL12RB1, RNF44, PPP1R14A, FRMD4A, ZNF569, ASNSD1, NFATC1, DENND6B, RRAD, NT5C2, SH3BP2, DHX8, ZFX, SKIC3

Column: pcbi.1010761.s009.xlsx-Endo_GEMs-V3583
Genes (27): COG1, DGKE, E2F3, KIF1B, SSBP2, CTLA4, PDPK1, CNOT9, UBXN7, MORN3, AEBP2, MCM3AP, DBF4, BEST1, PHF6, SNAI2, SERTAD2, TCP11L2, KRI1, NR4A1, SYNE1, TAB2, ALG12, BRSK1, SHC1, NEDD9, FCHSD2

Column: pcbi.1010761.s009.xlsx-Endo_GEMs-V3584
Genes (23): MTSS1, APOLD1, PHC3, FRAT1, GGA3, SNRNP48, SLC31A2, RNF38, NAIF1, SPATA33, KLF10, COX4I2, BCL3, FLVCR1, ZNF546, PTAR1, RCOR3, ZFYVE26, FXYD2, ZNF141, YY2, C2CD3, ZNF540

Column: pcbi.1010761.s009.xlsx-Endo_GEMs-V3585
Genes (26): ZFYVE16, CXCL10, DAPL1, TMEM60, ADAMTS6, EFHC1, TRIM73, SGIP1, SLC4A8, SPRR2E, QTMAN, TENT5C, MBTD1, RPAP1, LGALS8, TAF1A, COP1, ORAI2, LLGL2, ZNF394, NAMPT, OTULIN, PPP1R12B, GNB4, AGFG2, RHBDD1

Column: pcbi.1010761.s009.xlsx-Endo_GEMs-V3586
Genes (27): ZMAT3, ZAP70, PRR14, PUS7L, STYX, MTM1, CCDC97, OPA1, TPRG1, HERC1, PHLPP2, ZYG11B, PSCA, ETV7, RIN2, GLCCI1, C11orf71, AGTPBP1, TRMO, COQ7, SUSD6, INPP4A, ALG12, HUS1, C12orf60, GSAP, EP400

Column: pcbi.1010761.s009.xlsx-Endo_GEMs-V3587
Genes (25): FBXO31, BCL2A1, KAT8, LMCD1, TPRN, ZDHHC20, P4HA2, ZBTB37, CUTC, C12orf76, HGSNAT, TXNDC11, CD55, FASLG, CFL2, USP19, PIK3AP1, KBTBD8, FBXW7, KCNMB3, KLF12, AKR1C3, KLHL20, ZNF624, ECD

Column: pcbi.1010761.s009.xlsx-Endo_GEMs-V3588
Genes (27): ZDHHC6, ZNF554, PIK3CG, PROB1, NFATC2, ACBD4, RAB11FIP1, ZNF544, MX1, DHX37, OSBPL5, SGPP1, DDHD2, SH3TC1, CAPRIN2, IGSF6, TFEB, SLK, TOP3B, NPTN, LRRC8C, PLCXD1, ZNF25, DIP2B, NFATC1, RNF44, IKZF4

Column: pcbi.1010761.s009.xlsx-Endo_GEMs-V3589
Genes (25): TSLIG3C, TPCN2, ITGA5, MMRN1, ABHD5, MBD2, CPAMD8, RFX5, RNF130, CISH, PPM1A, SMPD1, ZBTB10, SESN1, ZNF738, WDSUB1, ZEB1, TUBGCP4, TRAPPC2, SNCA, NAPB, RECQL, ADAM17, VILL, TIMP3

Column: pcbi.1010761.s009.xlsx-Endo_GEMs-V3590
Genes (27): TSPAN1, RECK, CCDC28A, IER5L, DGLUCY, STXBP6, ZNF398, ACTN1, LDLR, CTTN, NOP9, HUS1, DNAJC16, FABP3, TRIM4, ADGRL4, YTHDF3, SLC35E2B, DCAKD, STAG1, ATP6V1E2, FRAT2, OSGEPL1, ARHGEF37, ABHD13, SCPEP1, ARMCX3

Column: pcbi.1010761.s009.xlsx-Endo_GEMs-V3591
Genes (23): LYVE1, CDK12, WDR83, CMTM8, GCA, HTRA3, IKBKB, DUSP4, PTGS1, ADAP2, TNFSF13B, SLC39A9, LRRC14, MMP14, RSAD2, RANBP6, PDP1, BAG5, COLEC12, MGA, KANK3, CALCOCO1, UBOX5

Column: pcbi.1010761.s009.xlsx-Endo_GEMs-V3592
Genes (26): CDKN3, FKRP, RFX2, ZNF644, MTUS1, IREB2, IKZF5, IL21R, MTMR4, SH2B2, ATXN1, C1S, PCLAF, KMT5C, RPRD2, FCSK, RP9, ZNF430, CHSY1, SGTB, SLC25A24, CREM, MACC1, TAF13, SENP1, TCF20

Column: pcbi.1010761.s009.xlsx-Endo_GEMs-V3593
Genes (27): ETFBKMT, ANKRD17, RHBDF2, INSIG1, TCF7L2, CCNK, CRTC1, CLDN11, USP32, SRRT, RPTOR, ZNF669, FAM110A, H2AZ1, INAFM2, ZNF703, NSUN5, ZBTB24, PIK3CB, FBXW8, PREPL, DOCK10, KLHL12, CLIC3, NLRP3, SEC24A, CCR1

Column: pcbi.1010761.s009.xlsx-Endo_GEMs-V3594
Genes (29): SYCE1L, MDFIC, SLC31A2, SHLD2, VPS11, PDK1, SLC16A11, AKAP11, LZTR1, MUC1, ISG20L2, GOLPH3, LUM, DMKN, PLPPR2, IER2, CGRRF1, ADAT2, HPS4, VPS13C, CXCL8, ERGIC1, PLCE1, FBN1, IGF1, TGFBR1, CPEB4, ANTXR2, WASHC4

Column: pcbi.1010761.s009.xlsx-Endo_GEMs-V3595
Genes (29): AP1S2, ABLIM1, LAMB1, PDE4DIP, MILR1, ZNF784, NAIF1, ZNF761, APCDD1, LPCAT4, ING3, PDCD1, ETV2, TUBE1, SCAPER, SDC4, RNF214, SMCR8, XPO4, UPF3B, RFFL, KIF20B, LAMP5, SP2, GRAMD4, KLC1, C6orf136, DAGLB, CCL4L2
